Paper: PMC2367449
Source: Rummagene, which extracts columns of genes from supplementary tables. Genes are given as human symbols even where the study used another organism, and not in the table's order.

Column: pgen.1000074.s002.xls-Supplementary_Table_1-Unnamed_3; pgen.1000074.s003.xls-Supplementary_Table_2-Unnamed_3
Caption: between these 30 SNPs and with tanning ability and skin color are presented in **Table S1**  Associations between the 30 most significant SNPs, which were identified in the GWAS of hair color, and tanning ability in the GWAS, the skin cancer controls, and the pooled data.(0.02 MB XLS)  Click here for additional data file
Genes (9): EXOC2, HERC2, IRF4, KIF26A, MC1R, OBSCN, OCA2, SLC24A4, SLC45A2
